Paper: PMC13661261 (part 1 of 2)
Source: Rummagene, which extracts columns of genes from supplementary tables. Genes are given as human symbols even where the study used another organism, and not in the table's order.

Column: 41586_2026_10491_MOESM4_ESM.xlsx-ORmodels-Unnamed_3
Genes (46): ACTB AIF1 ARHGDIB ARSG B3GAT2 BTG2 CKB COL9A2 CRYM CXXC5 DUSP1 EBPL EIF1B ETFB FAM171B FDFT1 FDPS GAP43 GPR34 H4C5 HES1 HMGN3 HSPA1A IRF1 LIMCH1 MYL6 NEUROD6 OPRK1 PCP4 PDZRN3 POLQ PTN RTN1 SCN3B SCRG1 SERPINI1 SLC25A37 SOX4 SPECC1 SRGAP1 TMEM255A TUBA1A TUBB2B VIM VSNL1 ZBTB20

Column: 41586_2026_10491_MOESM4_ESM.xlsx-ORmodels-Unnamed_6
Genes (49): ACTB ADGRG6 ADISSP ARHGAP15 ATP1B2 BAZ1A BSG C20orf96 CALR CCDC181 CCSER1 CDK6 DLX6 DPP7 EPCAM FABP5 FAT1 GPC6 GRAMD1B H1-2 HMMR LPAR6 LSAMP MANEA MAOB MAP7D3 MIS18BP1 MNDA MYL12A PBX3 PLPP4 PSAT1 PTPRA RAB3A RALYL RAMP3 RGS5 S100B SAMD9L SLC18B1 SLN SLPI SOX4 SQLE SYT2 TMEM100 TOB1 USF3 WFDC2

Column: 41586_2026_10491_MOESM4_ESM.xlsx-ORmodels-Unnamed_12
Genes (48): B2M BIRC5 CALD1 CAMKV CLU DBI DHRS7 ECI1 EEF1B2 ESCO2 EZR FABP5 GSTP1 GULP1 H4C3 HES1 HMGN2 IGSF10 INSM1 MDK MKI67 MLLT11 MT2A MXD3 MYL6 MYT1L NETO2 NEUROD2 NSG1 NUSAP1 PBK PCLO PKMYT1 PPP1R17 PTN PTPRZ1 RAD51AP1 RTN1 SFRP1 SLF1 SRGAP1 TOP2A TTYH1 TUBA1A TUBB TUBB2B UCHL1 VIM

Column: 41586_2026_10491_MOESM4_ESM.xlsx-ORmodels-Unnamed_15
Genes (50): ADK ARID5A ATP6V0B ATP6V1G2 AURKA CAPG CCDC144A CCND1 CDC42EP4 CLDN11 CLGN COL9A2 CSRNP3 CTSL DACH1 DIAPH2 FAM107A GABRA5 GNG11 HMGN2 HS6ST3 ITGA2 KIF13A LGALS3 MT1M MT1X MT3 NCALD NLRP1 NUF2 PACSIN3 PEBP1 PLEKHB1 PPP1R17 PRR11 PTGR3 PTTG1 RPRM SHTN1 SLA SLC18B1 SLC47A1 SLPI ST18 STMN2 TMEM255B TSC22D3 TSHZ2 UBE2C ZEB2

Column: 41586_2026_10491_MOESM5_ESM.xlsx-Hu-Unnamed_1
Genes (27): ADHFE1 AK4 ANGPT1 CFAP276 CSRNP1 CXCL12 EIF1AY ETFRF1 HAPLN1 HLA-B HSD17B14 INHBB KIF9 LMO2 LOXL1 LRATD2 LRRC34 LYPD1 MYORG OTX1 PSMB8 PTH2R ROM1 STAT3 TRPS1 VEGFA ZHX3

Column: 41586_2026_10491_MOESM5_ESM.xlsx-Hu-Unnamed_2
Genes (188): ABHD3 ADAMTS6 ADGRG6 AHNAK AIF1L ANGPTL1 ANKRD35 ANXA1 ANXA11 ANXA6 APBB2 ARAP2 ARHGEF6 ARL6IP6 ATF3 AXL B3GAT2 BHLHE40 BMAL1 BMP7 BMPR1B BOC C1QTNF3 CASQ1 CAST CBR1 CCN1 CD44 CD82 CDC14B CDC42EP1 CDCA7L CHMP4B CIB1 COL5A2 CPT1A CRB2 CROT CRYAB CRYL1 CTSL CYSTM1 DIO2 DIPK1C DNPH1 ECHDC2 EDNRB EEPD1 EFHD1 EGLN3 EMP2 EMP3 ETFRF1 ETV1 EVI5 FAM114A1 FAM181B FAS FBXO32 FGFR3 FGGY FZD8 GABRB1 GALK1 GALNT16 GAS2L1 GDPD2 GLIS3 GNG12 GRB14 GSTK1 HAPLN3 HAT1 HERC6 HES5 HEY1 HNMT HSDL2 HTR2A IFI6 IRF1 ITGA2 ITGA6 JAM3 JUNB KCNK10 LAMP2 LAMP5 LFNG LGALS3BP LIFR LIPG LOX LPAR1 LRIG1 LRP10 LRRC10B LRRC17 LRRIQ1 LRRTM3 LTBP1 LYN MAFF MAOA MAST4 MLC1 MOB3B MRC2 MT1M MT1X MYORG NADK2 NHERF1 NIPSNAP2 NKAIN4 NME5 NOTCH2 NPAS3 NPC2 NRARP NRG1 OAF P4HA1 PALS1 PAQR6 PARP14 PCGF5 PDGFRB PDLIM3 PDLIM5 PDPN PGM1 PHYHD1 PIR PLEKHB1 PLTP PPP1R16A PREX2 PSRC1 PXMP2 RAB31 RARRES2 RCN1 REST REXO2 RFXANK RGMA RGN RGS20 RIDA S100A6 S100B S1PR1 SCP2 SELENOP SERPINB6 SFRP2 SGK3 SLC15A2 SLC25A18 SLC4A4 SMIM30 SOAT1 SOCS3 SORD SPAG16 SPARC SPART STOM STOX1 STXBP3 SYPL1 TFAP2C TGFB2 TIMP1 TJP1 TMEM107 TMEM163 TMEM47 TMEM65 TNFRSF1A TPM2 VAMP5 VEPH1 WASF3 WDR41 YIF1A ZMAT3

Column: 41586_2026_10491_MOESM5_ESM.xlsx-Hu-Unnamed_3
Genes (166): ACTN1 ADCY2 ALCAM ANGPTL4 ANKRD9 ANOS1 ANXA2 APOE ARC ARHGAP5 ARRDC4 ATP1A2 ATP1B2 B2M BCAN C1QL2 C2orf72 CA2 CASP3 CCND2 CD9 CD99 CDO1 CEBPB CEBPD CHPT1 CHST1 CITED1 CLDN10 CLU CNN3 CPQ CREB5 CSPG5 CST3 CXCL14 DAAM2 DBI DDAH1 DTNA EMX2 ENHO F3 FABP5 FABP7 FAM107A FAM171B FBXO2 FGFBP3 FOS FSTL1 GADD45A GADD45B GASK1B GATM GEM GFAP GLT8D2 GLUD1 GPM6B GPR137B GPX3 GRIN2A H2AC6 H2AZ2 H2BC21 HEPACAM HEPN1 HES4 HGF HLA-E HMGN2 HMGN3 HOPX HSPB1 HTRA1 ID4 IGFBP4 IGFBP5 INPP1 IQGAP2 ITGB8 ITM2C JUN LAMP1 LGALS1 LGALS3 LITAF LRATD1 LRRC3B METRN MGAT4C MGLL MOXD1 MT2A MT3 MTARC2 N4BP2L1 NDRG2 NFE2L2 NID1 NTRK2 OAT OGFRL1 PAX6 PBXIP1 PEA15 PHGDH PLAAT3 PLAC9 PLPP3 PMP2 PMP22 PON2 PPM1K PPP1R3C PPP2R5A PRDX1 PRSS35 PSAP PSAT1 PTN PTPRZ1 PYGL QKI RETREG1 RFTN2 RGCC RGS16 RHOC RPS27L S100A13 S100A16 SAT1 SCRG1 SDC2 SFRP1 SH3BGRL SLC1A3 SLC2A3 SLC39A12 SLC7A11 SLCO1C1 SNTA1 SOCS1 SOX2 SOX3 SOX9 SPHK1 SSPN SYNE2 TCIM TFPI TMT1A TNC TOB2 TRIM47 TSC22D4 TTYH1 TUBA1B VCAM1 VIM WLS ZFP36 ZFP36L1 ZFP36L2

Column: 41586_2026_10491_MOESM5_ESM.xlsx-Hu-Unnamed_4
Genes (108): ACYP2 ADD3 ADGRV1 AKAP12 ALDH6A1 ALDOA ANAPC16 ANP32E ANXA5 ANXA7 BNIP3 BTG2 BTG3 C1orf122 CALD1 CAMTA1 CANX CD63 CD81 CHST10 CLIC1 CNP CNTFR COL11A1 COMT CSTB CTNNB1 CYBA DARS1 DDIT4 DDR1 DKK3 DNAJC3 ECI2 EGR1 ELOVL5 FERMT2 FHOD3 FZD2 GCSH GLI3 GLO1 GNG5 GOLIM4 GSTP1 GULP1 HADHB HEBP1 HIBCH HLA-C HSD17B12 HSP90B1 HSPA5 IER2 IFI27L2 INTU ITM2B LDLR LPCAT1 LPIN2 LSAMP MAPK8IP1 MCL1 MDK MFGE8 MYO10 MYO6 OLFM2 PALLD PDIA6 PFN2 PPP1CB PRDX6 PSME1 RAB5A RDX RFC1 RHOA RNF180 RO60 SCD SCRN1 SDCBP SELENOK SEPTIN11 SERF2 SESN3 SFT2D1 SFXN5 SLC3A2 SNX3 SNX5 SOX6 SPECC1 SRI SYT11 TAGLN2 TCEAL9 TIMP3 TM7SF2 TMBIM6 TMED10 TMEM132B TMEM170A TSPAN3 UBB USP1 ZEB1

Column: 41586_2026_10491_MOESM5_ESM.xlsx-Hu-Unnamed_5
Genes (197): ABCC9 ACSBG1 ACSS1 AGTRAP AHI1 AK2 ANKRD29 ARL1 ATP2B4 BCHE BDH2 C1QL1 C6orf118 CALCOCO2 CASP1 CASP7 CCDC175 CCDC74A CD58 CELSR1 CFAP300 CFAP90 CHAF1A CIAO2A CLMB CMBL CMTM5 CNMD CNPY4 COL4A5 COL4A6 CRH CRISPLD1 CRYGD CRYZ CSRP1 CTDSP1 CXCR4 CYBRD1 CYP51A1 DAG1 DCPS DERA DHRS4L2 DOCK1 ECRG4 EFEMP2 EFHD2 ENKUR EPDR1 ERBB2 ERF ETV5 EVA1C FAM181A FAT1 FAXDC2 FBN2 FBXO17 FEZF2 FKBP10 FKBP9 FUZ GAB1 GAS1 GLIPR2 GNG11 GPC4 GPX7 GPX8 GRAMD1C GSTM5 GYG1 GYPC HADH HAUS1 HAUS6 HEATR5A HS6ST2 IFI44L IL6ST IMPA2 IQSEC1 ITGB5 IVD JAG1 JPH1 KCNJ10 KLHDC8B L3HYPDH LAMA1 LAMB2 LIX1 LPAR4 LRP4 LRRC1 MAGOHB MAGT1 MANF MAPKAPK3 MCUB MDFIC MEGF10 MGME1 MGMT MGST1 MPDZ MTTP NBPF14 NBPF19 NCKAP5 NEDD1 NEK6 NFKBIZ NOG NOTCH3 NR2E1 NR4A1 NUDCD2 NUDT7 NUP37 OTOS P2RY1 PACRG PACSIN3 PAQR8 PARD3B PDGFD PEX10 PHF11 PLAT PLEKHG1 PLOD2 PLP2 PLSCR1 PM20D2 PRCP PTBP1 PTPMT1 QPRT RAB32 RBBP7 RFX4 RGS3 RHOJ RHPN1 RIDA RIT1 RNASEH2C RNF213 S1PR3 SALL1 SAMD4A SAXO6 SCARA3 SDF2L1 SELENBP1 SEMA5A SEPTIN10 SERPINH1 SLC25A37 SLC2A10 SLC2A4RG SLC6A1 SOX21 SPATA6 SPMIP6 SPRY1 STK3 STK33 STK39 SUCLG2 SWAP70 SWI5 SYT17 TAPBP TCF7L1 TCF7L2 TCTN1 TEX26 THBS2 TKTL1 TMEM18 TMEM243 TPP1 TRAPPC6A TRIM56 TRIP6 TXNDC12 UCP2 UTRN VAMP3 VAT1L WWTR1 YAP1 ZCCHC24 ZCCHC9

Column: 41586_2026_10491_MOESM5_ESM.xlsx-Hu-Unnamed_6
Genes (131): AAMDC ABCD3 ACAA2 ADK ALDH9A1 ARHGAP12 ARX ATRAID BSG BTBD17 CAPG CAPN2 CAT CD151 CD164 CD59 CDCA7 CDON CHMP2B CLCN3 CMTM3 CMTM6 CNTLN COL6A1 CPNE2 CTSZ DACH1 DAD1 DCXR DDIT3 DENND2B DMRTA2 DPM3 DPP7 DYNC2I2 E2F5 EFNB1 EGFR EMC2 FAM162A FAM219A FBXL3 FGFR1 FUT8 GCA GGCT GNPDA1 H1-0 HACD3 ID1 IFI27L1 IFT57 ILK KCNG1 KRCC1 LARP7 LIMA1 LRPAP1 LRRCC1 LYPLAL1 MAGI1 MDFI MEST MID1IP1 MINDY2 MMAB MPST MSN MSRB2 MYL12A NAPEPLD NAXE NEK11 NENF NME4 NOTCH1 NT5C OBSL1 OSBPL1A OSTC PAICS PAWR PCBD1 PDHB PDIA3 PDIA4 PEX2 PHACTR2 PHLPP1 PLAGL1 PLIN2 PLIN3 POLR2G PPT1 PRDM16 PRDX4 PSME2 RBIS RHOQ RNF13 RPA1 RPL22L1 RPN2 SALL3 SEPTIN9 SHROOM3 SLC16A1 SLC35F1 SLITRK2 SOX1 SPRED1 SPRY2 SPTSSA STON2 TBC1D1 TGIF1 TLE1 TMA16 TMEM179B TMEM237 TMEM50B TMX1 TP53I13 TP53I3 TSPAN6 UROD VCL WEE1 WSCD1 YBX3 ZMAT1

Column: 41586_2026_10491_MOESM5_ESM.xlsx-Hu-Unnamed_7
Genes (73): ABAT ADH5 ALDH7A1 ARGLU1 ARID5B CCDC47 CDC73 COMMD10 CPNE3 CTNND1 DUSP10 EFNB2 ELOVL2 ELP4 ETFA FAIM FGFR2 FKBP14 FLNA GOLM1 GPC6 HADHA HDLBP HEG1 HIPK2 HMG20B HSPA2 ITGAV KCTD6 LDLRAD3 LRRC58 LSM8 MAT2B MIMS2 MINDY2 MRPL11 MXRA8 NINJ1 NIPSNAP2 NKAIN3 NUDT5 PAM PARL PDLIM2 PDLIM4 PDLIM7 PNKD POU2F1 POU3F4 PRPF38A PRPF38B PRTFDC1 PTAR1 RAB13 RAB8B REEP3 SEL1L3 SEMA5B SGCE STXBP6 SUZ12 TEAD1 TEAD2 TET1 TGIF2 TLN1 TMED5 TOB1 TP53 TPM4 TPR TULP3 VEZF1

Column: 41586_2026_10491_MOESM5_ESM.xlsx-Hu-Unnamed_8
Genes (108): ACBD5 AGO3 AK6 AKR7A2 ASPH ATP6V0E1 ATP6V1G1 BRD8 C19orf53 CALR CALU CCDC167 CCDC25 CCNL1 CDK4 CLDND1 CLNS1A CNIH4 CRIPT CTBP2 CTNNA1 DECR1 DHRS7 DNAJB1 ECH1 ECI1 EIF2AK2 EIF3E EIF3G FOSB GINM1 GLUL GOLM2 GPANK1 GPC1 GRHPR GRID2 HERPUD1 HIGD2A HLA-A HSPA1B HSPD1 HSPH1 IDH2 ITGB1 JAM2 LAPTM4A LAPTM4B LEPROT LMNA LYRM2 MACROH2A1 MAGOH MAPK1IP1L MID1 MRPL47 MRPL50 MRPL51 NDUFB3 NDUFB5 NDUFC1 NELFE NES NPM1 NSRP1 OARD1 PARP1 PDCD4 PEG10 PHIP PHYHIPL PLCE1 PMF1 PNRC2 POLR2J PPIB PPP1CA PRKDC PTTG1IP PUF60 RAB9A ROMO1 RPS28 SEC11A SEMA6A SKA2 SLC1A2 SMAD5 SMARCA5 SNRNP25 SNRPD3 SRP9 SSRP1 STAG2 STK17A STOML2 TMEM123 TMEM14C TMEM230 TMEM258 TMEM97 TOP1 TRMT112 UBXN4 UQCRB WASF2 WBP4 XBP1

Column: 41586_2026_10491_MOESM5_ESM.xlsx-Hu-Unnamed_9
Genes (248): ACSL3 ACTG1 ACTR3 ACTR3B ADISSP AIG1 ALDH2 ANAPC11 AP1S2 AP2B1 AP2M1 AP2S1 APC APRT ARL2 ARL3 ARL6IP5 ARLN ARPC3 ATOX1 ATP1B3 ATP5F1B ATP5F1C ATP5F1D ATP5IF1 ATP5MC1 ATP5MK ATP5PB ATP6AP2 B3GALNT1 BCAP29 BCL2 BEX4 BLOC1S1 BLVRB BORCS7 C12orf75 CADM2 CALM1 CAMK1 CAPZA2 CBX3 CBX5 CCDC90B CCT2 CCT4 CDKL2 CISD1 CLTA CMC2 CMSS1 CNBP COPE COPS3 COPS8 COX5A COX8A DDX17 DHCR24 DHCR7 DMAC1 DPYSL2 DRAP1 DYNC1I2 EBP EEF1E1 EEF2 EIF2S2 EIF3A EIF3F EIF3J EIF4A1 EIF4E EIF5 EIF5B ELOC EMC6 EMID1 ENY2 ERG28 ESD FADS1 FAM3C FKBP2 FKBP8 GABARAPL2 GET1 GOLGA7 GPX1 GSTM3 GTF2H5 GTF3A GUK1 HIKESHI HMGCR HMGN1 HNRNPH2 HNRNPK HPF1 HSPA8 IDH1 IER3IP1 IFT22 IGF2BP2 IMPDH2 ISYNA1 ITGB1BP1 KIF1A LAMTOR1 LAMTOR2 LAMTOR4 LGALSL LSM3 LSM7 LY6H MACROH2A2 MAGED2 MCRIP1 MDH1 MDH2 MEAF6 METTL26 MICOS10 MICOS13 MOCS2 MORF4L2 MORN2 MPC1 MRFAP1 MRPS6 MVD NAA38 NDFIP1 NDRG4 NDUFA11 NDUFA13 NDUFA6 NDUFB1 NDUFB2 NDUFB8 NDUFC2 NHP2 NIPSNAP3A NME1 NONO NOP10 NOP56 NUP93 OAZ1 OST4 PCBP2 PCDH9 PCMT1 PCNP PDCD5 PDCD6 PET100 PFDN4 PGAM1 PIN1 PMVK POLD2 PPDPF PPP2R1A PRDX5 PRMT2 PSMA2 PSMC3 PTGES3 PTP4A1 PTPRG RAB1A RAB2A RAD23A RALY RBPJ REEP5 REX1BD ROBO1 RPL13 RPL17 RPL21 RPL27 RPL5 RPL7 RPS2 RPS21 RPS9 RSL24D1 RTF2 RTL8C RTN3 RTN4 RTRAF SARAF SCOC SEC61G SELENOF SELENOT SH3BGRL3 SH3GLB1 SHISA2 SKP1 SLC25A3 SLC25A5 SLF1 SLIRP SMAP1 SON SPATS2L SPCS1 SPCS2 SRRM1 SSB SSBP1 TAOK3 TBCA TCEA1 TIMM10 TIMM13 TIMM17B TLN2 TMCO1 TMED2 TMED9 TMEM147 TMEM50A TOMM5 TOX3 TPGS2 TPM3 TRAPPC1 TRAPPC3 TRAPPC4 TSTD1 TUSC3 TXN UBC UBE2E1 UBE2N UBE2V2 UBXN1 UQCR10 VAPA VDAC1 VPS29 YWHAQ ZCRB1

Column: 41586_2026_10491_MOESM5_ESM.xlsx-Hu-Unnamed_10
Genes (101): ABCA1 ACTL6A ADCYAP1 ARID2 ASCL1 ASS1 ATAD5 BAALC BMPR1A C11orf96 CA12 CCAR1 CDK5RAP2 CDKN1B CDKN2C CENPC CENPX CEP70 CEP97 CHD7 CHRDL1 CKAP5 CNTRL CPAP CPEB2 CRB1 CUX1 DIPK2A DLL1 EFS EHBP1 EOMES FIBCD1 FIGN FLRT3 FMC1 FMNL3 FOXP4 FZD7 GLCCI1 GPRC5B GPSM2 H1-4 HDGFL2 HOMER3 HRK IGFBPL1 IGSF10 ITPRIP KCTD15 KLF12 LBR LYPD6 MAP3K20 MED12L METTL26 MFAP2 MFAP4 MFNG MMS22L MPHOSPH9 MSH6 MYCL MYT1 NAB1 NEUROD4 NEUROG1 NHLH1 NKAIN3 NPTX2 NUP62 NXPH4 OLIG2 PCBP4 PENK PLCB4 PPP1R17 PTK7 RASGRP1 RND2 SEPHS1 SEPTIN10 SIPA1L2 SLCO5A1 SMAD9 SMOC1 SPAG9 SSTR2 SYT2 TCF3 TFAP2D TIA1 TMEM158 TMTC2 TRIL TTYH2 WIPF3 ZDHHC22 ZNF423 ZNF43 ZXDC

Column: 41586_2026_10491_MOESM5_ESM.xlsx-Hu-Unnamed_11
Genes (278): ALYREF ANLN APOL4 APOLD1 ARHGAP11A ARHGAP11B ARHGEF39 ASF1B ASPM ATAD2 AURKA AURKB BARD1 BIRC5 BLM BRCA1 BRCA2 BRIP1 BUB1 BUB1B C21orf58 CBR3 CCDC15 CCDC150 CCDC18 CCDC34 CCNA1 CCNA2 CCNB1 CCNB2 CCNE2 CCNF CDC20 CDC25B CDC25C CDC45 CDC6 CDCA2 CDCA3 CDCA4 CDCA5 CDCA8 CDK1 CDK2 CDK6 CDKN3 CDT1 CENPA CENPE CENPF CENPH CENPK CENPL CENPM CENPN CENPO CENPQ CENPU CENPW CEP135 CEP152 CEP55 CHEK1 CHEK2 CIP2A CIT CKAP2 CKAP2L CKLF CKS1B CKS2 CLGN CLSPN CNMD COL9A1 COMMD4 CTNNAL1 DAPK2 DBF4 DDIAS DEPDC1 DEPDC1B DHFR DIAPH3 DLGAP5 DNA2 DSN1 DTL DTYMK DUT E2F1 E2F2 E2F3 E2F7 E2F8 ECT2 ERCC6L ESCO2 ESPL1 EXO1 FAM111A FAM111B FANCA FANCB FANCD2 FANCI FBLN7 FBXO5 FEN1 FILIP1 FOXM1 FOXN4 FST GEN1 GGH GINS1 GINS2 GINS3 GINS4 GMNN GTSE1 H1-1 H1-2 H1-3 H1-5 H2AC11 H2AC12 H2AC16 H2AC20 H2AX H2BC9 H3C2 H3C8 HAUS8 HELLS HIRIP3 HJURP HMGA2 HMGB2 HMGN5 HMMR IGF2BP1 IKBIP INCENP IQGAP3 ITGB3BP KIF11 KIF14 KIF15 KIF18A KIF18B KIF20A KIF20B KIF22 KIF23 KIF2C KIF4A KIFC1 KNL1 KNSTRN KNTC1 KPNA2 LIG1 LRR1 LSM6 MAD2L1 MASTL MCM10 MCM2 MCM3 MCM4 MCM5 MCM6 MCM7 MCM8 MELK MIS18A MIS18BP1 MKI67 MND1 MNS1 MXD3 MYBL1 MYBL2 NCAPD2 NCAPD3 NCAPG NCAPG2 NCAPH NDC80 NDE1 NEIL3 NEK2 NPY NUF2 NUSAP1 OIP5 ORC6 OXTR PARPBP PBK PCLAF PCNA PDLIM1 PHF19 PIF1 PIMREG PKMYT1 PLK1 PLK4 POC1A POLA2 POLD3 POLQ PRC1 PRR11 PTTG1 RACGAP1 RAD18 RAD51 RAD51AP1 RBBP8 RBL1 RCC1 RFC3 RFC4 RFC5 RFWD3 RMI2 RNASEH2A RPA3 RRM1 RRM2 RTKN2 SACK1D SAPCD2 SGO1 SGO2 SHCBP1 SKA1 SKA3 SMC2 SMC4 SPAG5 SPC24 SPC25 SPDL1 STIL SUV39H2 SVIP TACC3 TCF19 TEX30 TICRR TIMELESS TK1 TMEM106C TOP2A TPX2 TRIM59 TRIP13 TROAP TTF2 TTK TUBB6 TUBG1 TYMS UBE2C UBE2T UHRF1 VRK1 WDHD1 WDR76 XRCC2 ZGRF1 ZIC2 ZNF367 ZWINT

Column: 41586_2026_10491_MOESM5_ESM.xlsx-Hu-Unnamed_12
Genes (133): ACAT2 ACTB ANP32B ARF5 ARL6IP1 ARPC2 ATP5F1A ATP5MJ BUB3 CALM2 CARHSP1 CETN2 CFL1 CKB CSTPP1 DDX39A DEK DNAJC9 DNER DNMT1 DOK5 DSTN DYNLT2B EEF1D ENO1 ERH EXOSC8 FDFT1 FDPS FEZ1 FEZ2 FHL1 FOXP1 G3BP1 GABRA2 GAPDH GRM3 H3-3B HIGD1A HMGCS1 HNRNPA2B1 HNRNPF HNRNPM HSPE1 ID2 IDI1 IFT25 INSIG1 KAZN KLF6 KNOP1 KTN1 LAMTOR5 LDHA LIMCH1 LMNB2 LRRN3 LSM4 LSM5 MAP1B MASP1 MGST3 MIF MORF4L1 MSMO1 MT-ND3 MYL6 MZT1 NCAN NFIC NMT1 NR2F1 NUCKS1 NUDT1 PA2G4 PFN1 PKM POLE4 POLR2L PPA1 PRIM1 PRXL2A PYURF RAD21 RAN RANBP1 RBBP4 RBMX RFC2 RHEB RHNO1 RNASEH2B RPA2 RPL36 RPL36A RPL41 RPLP0 RPLP1 RPS15 RPS19 RPS27 RPS29 RPS6 SAE1 SBDS SEC62 SELENOS SELENOW SEPTIN7 SIVA1 SMC1A SNRPB SNRPG SOD1 SQLE SRSF10 SRSF2 SRSF3 TBCB TIMP2 TLE4 TMEM14A TMEM9B TMSB4X TPI1 TPM1 TRA2B TSPO TUBB2A TUBB4B UGP2 UQCC2 UQCR11

Column: 41586_2026_10491_MOESM5_ESM.xlsx-Hu-Unnamed_13
Genes (92): ACVR2B ADAR AKAP13 AKAP6 ANKRD36 ATAD2B ATP5ME ATP6V0A1 BOD1 BRAF BRI3 CALCOCO1 CASD1 CBX4 CCER2 CD46 CECR2 CELSR2 COA8 CORO2B CSGALNACT2 DBP DCHS1 DNAJB2 DPYSL4 DST DUSP8 EBPL ERV3-1 FANCF FRMD4A GOLGA8A GPRIN1 IGFBP2 IRS2 KALRN KHDC4 LMBR1L LTBP3 MAGEH1 MAN1A2 MAP7D1 MBD5 MEGF9 MICU3 MORC3 MSANTD3 MYO16 NDN NIPBL NOP53 NSMCE3 NXN PARP6 PCDH8 PCMTD1 PDE1C PHF20L1 PLPPR4 PNISR PNMA1 PREPL PTOV1 RBM33 RCC2 RETREG2 RSF1 RTN2 RYBP SCARB2 SEMA6C SENP7 SGIP1 SNRNP70 SPEN SRSF9 STX6 SYNRG TCF12 TMEM200C TRAPPC2B TTL UBE2H VANGL2 VPS37D WSB1 ZHX1 ZNF117 ZNF280D ZNF37A ZNF608 ZNF804A

Column: 41586_2026_10491_MOESM5_ESM.xlsx-Hu-Unnamed_14
Genes (388): AAK1 ABCC5 ACAP3 ACTR1A ACVR1B ACVR2A ADAM22 ADAMTS7 ADGRL1 AFF2 AGAP3 AKIRIN2 AMOTL1 ANKH ANKRD36C ANKRD44 ANKRD50 ANTXR2 AP1AR AP3B2 APEX1 ARHGAP33 ARHGAP35 ARID1A ARL10 ARL4D ARL8A ARMCX1 ARPC4 ASGR1 ASNS ATF7IP ATP1A1 ATP6V0D1 ATP6V1A ATP6V1F ATP9A ATXN7L3B B4GALNT1 B4GALT3 B4GALT5 BCLAF1 BCOR BICRAL BLOC1S2 BMI1 BRD10 BRSK1 BRSK2 BTF3L4 BUD23 C1orf21 CACNB3 CAMSAP1 CAMSAP2 CAVIN4 CBLB CCDC186 CCDC50 CCSER2 CD200 CDC42BPA CDK19 CELSR3 CILK1 CLASP1 CLIP1 CNKSR2 CNOT2 CNTNAP2 COMMD3 CPLX2 CRACD CTDNEP1 CTTNBP2NL CYFIP2 CYRIB DDX24 DDX6 DGUOK DLG4 DLGAP1 DLGAP4 DMXL2 DNAAF9 DOCK4 DOK4 DOP1A DOP1B DPP6 DTD1 DYNC1LI2 DYRK2 EIF3L EML6 EMX1 EPB41L3 EPC1 EPM2AIP1 EXOC4 EXOSC6 FAM110A FAM131B FAM149A FBXL15 FBXO44 FGD4 FNDC4 FNIP2 FXYD6 G2E3 G3BP2 GABBR1 GATAD2B GDAP1 GDPD1 GFOD1 GLRX GNAQ GPR137C GPR161 GPR27 GSK3A GSK3B HDAC5 HECTD4 HECW1 HEXD HIP1R HOOK2 HRAS HSDL1 IDS IGBP1 IGF1R IGLON5 IGSF3 IGSF8 INPP4A INPP5F IP6K1 IPO9 IRS1 ISLR2 JARID2 JUP KAT6B KBTBD6 KCNB2 KCND2 KCNMB4 KCTD13 KDM4B KIAA0586 KIAA1549 KIAA1549L KIF21B KIF2A KIF3B KIF5A KLHL7 KLHL8 LCOR LDOC1 LEO1 LIN7C LONRF2 LPGAT1 LPIN1 LRP12 LRRC61 LY6E LZTS1 MACO1 MAGI2 MANEAL MAPK6 MARCHF1 MARCHF6 MAST1 MAST2 MATCAP1 MCF2L MCTS1 ME3 MED13L MEX3C MICAL1 MIEN1 MKRN1 MMP24OS MOB4 MOSMO MRFAP1L1 MRPL42 MRPL44 MTMR4 MYEF2 MYO5A MYO9A MYSM1 NAV1 NCK2 NCOA6 NDUFAF5 NDUFB11 NECAP1 NFIL3 NKAIN1 NKRF NLN NOL4L NOVA2 NPTX1 NPTXR NRXN2 NSD3 NUAK1 NYAP1 OBI1 OCIAD1 ODF2L OGT PABPN1 PAFAH1B1 PALM2AKAP2 PAPSS1 PBRM1 PCDH17 PCDH7 PCDHA10 PCNX1 PDE10A PDE3B PDE4DIP PDE7A PDP1 PDXDC1 PDZD4 PGD PHACTR1 PHACTR3 PHACTR4 PHF21B PHF6 PIK3R3 PIM3 PINK1 PJA1 PJA2 PLPPR1 PNMA2 POLB POP7 PPP1R12B PPP1R18 PPP1R9A PPP2R3A PRDM2 PREX1 PRPF40A PRPSAP2 PRR36 PSD3 PSMB7 PTBP2 PUM1 PUS7L QSOX1 QTMAN R3HDM2 RAB12 RAB6B RABAC1 RAMAC RAP2B RBFOX3 RBM15B RESF1 RHOU RIC3 RNF11 RNF144A RNF24 RNF5 ROGDI RPS6KL1 RSBN1 RTF1 RTL6 RUSC2 SAMD1 SAT2 SATB1 SC5D SCAI SCAMP5 SCAPER SECISBP2 SEMA6D SEPTIN6 SESN1 SH3PXD2A SHB SHPRH SLC17A7 SLC35E3 SLC38A2 SMARCA2 SMARCAD1 SMARCD1 SNRPB2 SNRPF SNRPN SORBS1 SORL1 SOX12 SPIN1 SPTBN2 SRPK1 SRRM3 SS18L1 ST8SIA2 SUN2 SYT14 SYT6 TACC2 TAFA5 TBC1D14 TBCC TCEAL1 TCEAL4 TCEAL5 TCF20 THBS1 TIAM2 TIMM17A TM2D3 TMEM132A TMEM151B TMEM74 TMX4 TOMM20 TRAK1 TRIM13 TRIM2 TRIM33 TRIO TSPAN14 TUBA1C TULP4 UBALD2 UBE2D1 UBE2I UGCG UQCRC2 USF1 USP31 USP33 USP48 VASH1 VEZT VMA22 WDR20 WNK2 WNK3 WSB2 YPEL4 ZC3H6 ZFAND5 ZFP14 ZFP37 ZFP69B ZFR2 ZFTA ZMAT2 ZNF124 ZNF195 ZNF300 ZNF33B ZNF493 ZNF638 ZNF737 ZNF793 ZNF821 ZNF84 ZNF883 ZYG11B

Column: 41586_2026_10491_MOESM5_ESM.xlsx-Hu-Unnamed_15
Genes (18): BTG1 CXXC4 CXXC5 DUSP1 FUT9 GNPTAB HSPA1A JUND MEIS2 MT-ND4L NLRP1 NNAT PNRC1 PTPRA SEPTIN2 TRIM9 TSPAN7 ZBTB20

Column: 41586_2026_10491_MOESM5_ESM.xlsx-Hu-Unnamed_16
Genes (270): ADNP AFDN AGO1 AHDC1 AMER2 AMOTL2 AMPH APBA2 ARHGEF2 ARL4C ARMH4 ARRDC3 ATP5F1C ATP5IF1 ATP5MC1 ATP5MC2 ATP5MF ATP5MJ ATP5MK ATP5PB ATP5PD ATP5PF ATP5PO BAZ1A BAZ1B BAZ2B BEND5 BEX3 BICD1 BLOC1S4 BMERB1 BOD1L1 BRD1 BSDC1 C14orf132 CACNB4 CAMK1D CAMK2N1 CBFA2T2 CCDC88C CCDC93 CCNG2 CCSAP CDH11 CERK CHGA CIAO2B CITED2 CLMP CLVS1 CNR1 COL9A2 COPA CORO1C CPE CPEB4 CREBRF DBN1 DDX55 DISP3 DLL3 DOK6 DVL3 ELMO1 ELOB EPC2 EPHA3 EPHA5 EPHB1 EPHB6 EZH2 FAM13A FAM89B FAM8A1 FBLN1 FBXO11 FHDC1 FJX1 FMNL2 FNBP1 FOXN2 FOXN3 FOXO3 FYN FZD3 GADD45G GAS2L3 GLCE GNAI2 GNAS GNG4 GPC2 GRAMD1A GRAMD1B GRIA3 GSE1 GTF2I H1-10 H2AC25 HDAC9 HDGFL3 HPCAL1 HS3ST1 HUNK HYCC1 IER5 IER5L IFI44 IGDCC3 INSM1 IREB2 IRF2BPL IVNS1ABP JMY JPT1 KANSL1 KCNN3 KCNQ2 KCNQ3 KCTD16 KDM1A KDM2A KDM5B KDM6B KHDRBS1 KIF26B KLF13 KLHL24 KLHL28 KLHL35 KMT2A LDLRAD4 LMNB1 LNPK LRFN4 LRP8 MACO1 MAFB MAPK10 MARCKS MBTPS1 MEIS3 MEX3A MEX3B MIDN MIGA1 MMP16 MRNIP MT-ATP6 MT-ATP8 MT-CO1 MT-CO2 MT-CO3 MT-CYB MT-ND1 MT-ND2 MT-ND3 MT-ND4 MT-ND4L MT-ND5 MTF2 MTREX MXI1 MZT2B NBDY NCS1 NETO2 NEUROD1 NEUROG2 NFIX NKAPD1 NOP53 NOS1AP NRN1 NSD2 NSD3 NSG2 NUMA1 ODC1 OGA PAK5 PAXBP1 PCNX4 PDCD7 PGAP1 PGRMC2 PHC2 PIAS1 PLCB1 PLEKHA1 PLPPR3 PLXNA2 PMEPA1 PNN POU3F2 POU3F3 PPP1R14B PRAG1 PRH1 PRKG1 PRKX PRXL2A PTMS PTPN4 PWWP3A QSER1 RAC1 RACK1 RALGAPA1 RASA4 RASGEF1B RBIS RBP1 RCOR2 REX1BD RICTOR RND3 ROBO2 ROCK1 RTF2 RTRAF SAP30 SCRT2 SEM1 SEPTIN3 SEPTIN9 SETD7 SEZ6L SH3RF3 SHF SIAH2 SLC17A6 SLC22A23 SLC24A2 SLC25A29 SMARCD3 SMIM26 SNCAIP SORBS2 SPIRE1 SRGAP3 SRRM2 ST8SIA1 STMP1 TCAF1 TCEAL9 TENM4 TFDP2 TLE5 TMEM108 TMEM35A TMPO TRIM44 TRIM8 TRIR TSPYL4 TTC28 TUT4 UBE2QL1 UBE2R2 UNC5D USP22 USP3 USP49 VGLL4 ZMIZ1 ZNF219 ZNF292 ZNF704 ZNF83

Column: 41586_2026_10491_MOESM5_ESM.xlsx-Hu-Unnamed_17
Genes (215): AASDHPPT ABHD14A ABRACL ACAT1 ACTL6B ACYP1 ADD2 ADGRL3 AFAP1 AFDN AGAP1 AGTPBP1 AK1 AMN1 ANKRD46 ANKS1B ARF3 ARHGEF12 ARID4A ASAH1 ASXL3 ATCAY ATL1 ATP13A2 ATP1A3 ATP1B1 ATP6V1H ATXN1 B3GALT2 BBLN BDP1 BID BLCAP BMERB1 BRD3 BTBD10 C1QBP CADM1 CADM3 CALM3 CAMK2G CAP2 CCDC136 CCDC28B CCT8 CDK5 CDKL5 CDKN1C CELF2 CELF3 CEP15 CHGB CLTB CMIP CNRIP1 COX7A2 CSDE1 CTNNA2 CTXN1 CYTH2 DISP2 DNAJB6 DNM1 DOP1B DUSP26 EEF1A1 EEF1A2 EIF4A2 EIF4EBP1 ENO2 EPS8 ERC1 FAM107B FAM117B FAM32A FAXC FRMD4B FSD1L GABRB3 GAREM1 GDI1 GNAO1 GNAZ GNG2 GNG3 GRB2 GSTA4 HCFC1R1 HIVEP2 HMGA1 ITSN1 JAZF1 JMJD1C KHDRBS3 KIF3C KIFAP3 KLC1 KLF7 LBH LGALS8 LRRTM2 MAP1LC3A MAP6 MAPRE3 MCUR1 MMD MOK MTCH2 MYCBP2 MYCN MYL12B NALF1 NAP1L3 NAV3 NCALD NCOA1 NDUFA5 NDUFAF2 NEO1 NFASC NHSL1 NOL4 NT5C3B NTRK3 NUDT11 NUDT3 OPTN PAK3 PCDH11X PCYOX1 PDE4D PDIK1L PEBP1 PGAP4 PIP4P1 PODXL2 POLR1D POU2F2 PPP3CA PPP3CB PRDM8 PRKACB PRKCZ PRNP PRR7 PTPN2 RAB11A RAB33A RAB9B RABEP1 RALGDS RALGPS1 RALYL RCAN1 REEP1 RPL4 RUFY2 RUSC1 SCAMP1 SCN3A SEC11C SEMA3A SEPTIN3 SEPTIN6 SERINC1 SERPINE2 SHOC2 SIAH1 SIGIRR SLC25A4 SLC44A1 SMIM18 SMIM29 SMS SOX5 SPSB3 SPTAN1 SPTBN1 SRCIN1 ST6GAL2 STAU2 STRADB STRBP STX7 STXBP1 SV2A SVBP SYP TAF1D TAFA1 TCEAL2 THRA THY1 TLCD3B TMEM150C TMEM160 TMEM35A TMEM59L TMOD2 TNIK TNRC6C TRAP1 TRIM36 TSC22D3 TSPAN2 UBE2E3 VASH2 VDAC3 XPR1 YWHAB ZNF281 ZNF33A ZNF428 ZNRF1 ZSWIM6

Column: 41586_2026_10491_MOESM5_ESM.xlsx-Hu-Unnamed_18
Genes (205): ABLIM1 ACSL4 AKR1C1 AKR1C2 ANO4 ARHGAP20 ARHGAP44 ASPHD1 ATP2B2 ATP8A1 ATP8A2 B3GALT1 C1orf115 C2orf80 C8orf34 CACNA1A CACNA1B CACNA1C CACNA1E CACNG3 CALN1 CALY CAMSAP3 CAV1 CCDC144A CCSER1 CDH10 CDK5R2 CES4A CHRM3 CHST15 CLCN4 CNTN2 CNTN4 COA7 CPEB3 CPLX1 CPNE8 CSMD3 DCLK3 DDX25 DGKE DMTN DNAH10 DNAJC6 DOCK9 DSCAM DTNB DTX1 EDIL3 EFNA3 ELAPOR1 EPB41L1 EPHA7 ERC2 FABP3 FADS3 FAM81A FAT4 FBLIM1 FBXL2 FGF14 FGF9 FRMD3 FRMPD4 FXYD7 GABRB2 GABRG2 GFY GNG8 GPD1L GPR162 GPRIN3 GRIA1 GRIN1 GRIP1 GRM1 GRM5 GRM7 GUCY1A1 HENMT1 HERC3 HOMER1 HPCA HS3ST4 HS3ST5 IGSF21 INKA1 KCNC1 KIAA0319 KIAA0513 KIAA0930 KIF16B KLHL2 KLHL29 KLHL32 KRT19 KRT31 L1CAM LIN7B LRFN5 LRRC24 LRRC4C LRRC73 LRRTM1 LSM11 LYSMD2 MAP7D2 MAPK8IP2 MARCHF4 MATCAP2 MB21D2 MCTP1 MDGA1 MMP17 MPP3 MTCL3 MYLIP NAV2 NCDN NDST3 NPAS4 NPM2 NPM3 NR2C2AP NRSN1 NYAP2 OLFM3 OPCML PACS1 PCDH19 PDZD7 PFKP PICK1 PNCK POU3F1 PPP1R1B PRKCB PRKCE PRSS23 PSD PTPN5 PTPRE PTPRN RAB3C RAI2 RAP1GAP2 RAPGEF5 RASD1 RBM24 RGS7 RHOV RIMBP2 RIMKLA RIMS2 RNF150 RNF152 RTN4RL2 RYR2 SAMD14 SCN9A SCUBE1 SEMA3E SFXN3 SH3GL2 SHANK2 SHISA9 SLC12A5 SLC6A15 SLC8A2 SLIT1 SMPD3 SNAP91 SNCB SNX10 SORCS1 SPHKAP ST3GAL1 ST3GAL6 ST6GAL1 ST8SIA3 STK32B STX3 STXBP5 SVOP SYN1 SYNGR3 SYT16 TAFA1 TAFA2 TBC1D30 TMEM145 TMEM169 TMEM44 TNFRSF21 TPD52 TRIM67 TRPM3 TSHZ3 UNC13A UNC79 VGF VSNL1 WFDC2 XKR4

Column: 41586_2026_10491_MOESM5_ESM.xlsx-Hu-Unnamed_19
Genes (133): ADRA2A AFF3 AKAP9 ANK2 ANK3 AP1S1 APLP1 APP ARPC5 ATAT1 ATP6V1G2 AUTS2 BASP1 BCL11A BCL11B BCL7A BEX2 BTBD8 BZW2 CACNA2D1 CAMK4 CCNI CD24 CDC42 CDKN2D CELF5 CEP170 CEP85L CHN1 COTL1 CRMP1 CSRNP3 CSRP2 CTTNBP2 CUX2 DCX DDAH2 DPY19L1 DRAXIN EEF1B2 ELAVL2 ELAVL4 ENC1 FAM110B GAP43 GDAP1L1 GNAI1 GPM6A GRIA2 H2AZ1 H4C3 HES6 HMGB1 HMGB3 JPT1 KIDINS220 KIF3A LMO3 LMO4 LRRC7 MAPK8 MAPT MARCKSL1 MLLT11 MLLT3 MN1 MYT1L NBEA NCAM1 NEUROD2 NEUROD6 NFIB NICOL1 NREP NRXN1 NSG1 NSG2 NTM OCIAD2 PAK5 PDE1A PGM2L1 PKIA PLK2 PLPPR5 PLXNA4 PPP2R2B PRKAR2B PTMA PTPRD RAB3A RBFOX2 RPL34 RTN1 SCG3 SCG5 SERP2 SEZ6 SH3BP5 SHTN1 SLA SLC38A1 SNAP25 SNX7 SOBP SOX11 SOX4 SRGAP1 SRRM4 SSBP3 STMN1 STMN2 STMN4 SYT1 TAGLN3 TBR1 TMSB10 TSC22D1 TSPAN13 TTC9B TUBA1A TUBB TUBB4A UBE2S UCHL1 VAMP2 WASF1 YWHAG YWHAH ZBTB18 ZBTB38 ZEB2 ZNF91

Column: 41586_2026_10491_MOESM5_ESM.xlsx-Hu-Unnamed_20
Genes (25): C1QTNF4 CAMK2N2 CDH4 CEP126 CNIH2 DEAF1 EIF1B EPHA4 ITPR2 KCNK2 L3MBTL3 LZTS3 MESP1 PALMD PFKFB3 PID1 RIPOR1 RNF187 RUNDC3A SLC44A5 SRM TRIR TRMT9B TXNIP YPEL3

Column: 41586_2026_10491_MOESM5_ESM.xlsx-Hu-Unnamed_21
Genes (161): ACOT7 ACTN2 ADCY1 AKAP7 AP3S1 ARFGEF3 ARG2 ARHGDIG ARPP21 ATP2B1 ATP6V0B BACH2 BEX5 BHLHE22 C1orf216 CACNG8 CADPS CAMK2B CAMKK2 CAMKV CBLN2 CCBE1 CCDC184 CDH13 CELF4 CHCHD6 CHD5 CHL1 CHN2 CNTN1 COMTD1 CORO1A CRYM CXADR CYRIA DAB1 DACT1 DCC DLG2 DNM3 DPF1 DUSP23 DUSP4 DYNC1I1 ELMOD1 ELOVL4 FAM241B FAT3 FBXW7 FGF12 FGF13 FKBP1A FKBP1B FLRT2 FRRS1L GABBR2 GAS7 GLRA2 GNAL GOLGA7B GPR12 GPR153 GPR22 GPR85 GRIN2B GUCY1A2 HIVEP3 HS6ST3 INA INAFM1 INHBA JAKMIP1 JPH4 KCNJ6 KCTD12 KHDRBS2 KIFC3 LDB2 LHFPL6 LINGO1 LMO7 LNX1 LPL MACROD2 MEF2C MMP24 MPPED1 MSRA NDRG1 NECAB1 NEFL NEFM NELL2 NKAIN2 NMNAT2 NPY1R NR4A2 NRP1 NUDT14 OLFM1 PCDH10 PCLO PCSK1N PCSK2 PIK3R1 PLCL1 PLPPR2 PPFIBP1 PPP1R14C PRSS12 PTPRO R3HDM1 RAC3 RAP1GDS1 RASL10A RASL11B RBFOX1 RFK RGS17 RNF182 RORB RPRM RSPO3 RUNDC3B RUNX1T1 SATB2 SCD5 SCG2 SCN2A SCN3B SEMA3C SEPTIN5 SERPINI1 SEZ6L2 SH3GL3 SLC1A6 SLC2A13 SLC8A1 SLCO3A1 SLITRK5 SLN SNCA SPINT2 SPOCK1 SRD5A1 SSBP2 STX1A SULT4A1 SYBU SYT13 SYT4 SYT5 TAF9 TENM2 TMEFF2 TMOD1 TNR TP53I11 VLDLR VSTM2B VSTM2L

Column: 41586_2026_10491_MOESM5_ESM.xlsx-OrgH-Unnamed_1
Genes (238): ABHD14B ACBD3 ADM AEBP1 AHNAK ALDH3A2 ANGPTL4 ANKRD37 ANXA4 AQP3 AQP4 ARHGAP29 ARL1 ARL6IP4 ASPH ATF3 BCAN BHLHE40 BHLHE41 BST2 BTG2 C1S CA12 CAAP1 CARD19 CAST CAVIN1 CC2D2A CCDC102B CCDC59 CCDC8 CCDC80 CD164 CD2AP CD44 CD82 CD9 CDC42EP1 CDCA7L CDKN1A CDKN2C CEBPD CFAP36 CHPF CKS2 CNKSR3 COMT CROT CRYAB CTDSP1 CTSA CYBRD1 DDAH1 DDR2 DNAH7 DOCK1 DPM3 DYNC2H1 EDNRB EFEMP2 EFHD2 EGR1 EIF1AY ELF1 ENPP2 EPB41L2 ERLIN2 EVA1C EYA4 FAM114A1 FAM120A FAM181B FBLN2 FBN1 FBXO32 FCGRT FLNA FOSB FZD8 GAB1 GAS1 GFAP GNG11 GOLIM4 GPX3 GPX8 GSN GULP1 HDLBP HEPACAM HLA-A HLA-B HLA-C HLA-E HMG20B HOPX HSD17B8 HSDL2 HTRA1 IFI16 IFI35 IFIT1 IFT46 IFT74 IL13RA1 IL33 IL6ST IQGAP1 ITGA7 ITPKB ITPRID2 JAG1 JUNB KCTD12 KIAA1217 LAMA4 LAMB1 LAMP2 LGALS1 LGALS3 LIFR LIMA1 LIMS1 LMNA LPAR4 LRP4 LRRC17 LRRC58 LSR LTBP3 MAF MAGT1 MAP7 MAP7D3 MATN2 MCRIP2 MDFI MDFIC MEGF10 MFGE8 MIS18BP1 MLC1 MLEC MMP14 MOXD1 MSRB3 MT1E MT1F MT1X MT2A MT3 MYDGF MYOF NDRG2 NDUFA7 NFIC NIFK NMB NOTCH2 NOTCH3 NR3C1 NR4A1 NUPR1 OAF OGFRL1 PALS1 PARD3 PARM1 PARP14 PDGFRA PDGFRB PDLIM2 PLCB4 PLEKHA4 PLOD2 PMP2 PMP22 PNRC2 PRKG1 PRP4K PSMA2 PSMB8 PSMB9 QKI RAB31 RAMP1 RASSF8 RBBP8 RBMS1 RGCC RILPL2 RORA RRBP1 S100A11 S100B SCRG1 SDSL SELENBP1 SELENOF SERPINB6 SERTAD1 SHC1 SLC16A1 SLCO1C1 SOCS3 SOX6 SPART SPATS2L SPTY2D1 STAG2 STIM2 SULT1A1 SULT1C4 TET1 TLN1 TMT1A TNFAIP8 TNFRSF12A TNFRSF1A TP53I13 TPM2 TRAM1 TSC22D4 TTN TUBA4A UACA UNC5B UQCC3 UTRN VCL WEE1 WWTR1 XPC YAP1 YBX3 ZMAT3 ZNF106 ZNF90
